Source: Rummagene, which extracts columns of genes from supplementary tables. Genes are given as human symbols even where the study used another organism, and not in the table's order.

Genes (11): CD80, CD163, CD19, CEACAM8, CD86, CD14, NCAM1, TLR4, CD36, TLR2, TLR5
Column: srep13886-s1.docx-0-Cell_surface_staining_1
Caption: Supplementary Information

Paper: PMC4566081
